Paper: PMC11190465
Source: Rummagene, which extracts columns of genes from supplementary tables. Genes are given as human symbols even where the study used another organism, and not in the table's order.

Column: mmc1.docx-0-Gene
Genes (17): LRP1B, FOXP1, IDH1, PBRM1, MCL1, LYN, PTEN, MYC, TERT, CDKN2B, AHCYL1, KIAA1217, FANCG, TP53, CDKN2A, SETD2, BAP1
